Paper: PMC10847137
Source: Rummagene, which extracts columns of genes from supplementary tables. Genes are given as human symbols even where the study used another organism, and not in the table's order.

Column: 41598_2024_53310_MOESM5_ESM.pdf-0-gene_symbol
Genes (7): CDH13, GLDN, KLRC1, KLRF1, NMUR1, NUP85, SLC16A5

Column: 41598_2024_53310_MOESM5_ESM.pdf-2-CCDC75P1
Genes (5): NUS1, PERP, RSPH4A, SNCAIP, TSPYL1

Column: 41598_2024_53310_MOESM5_ESM.pdf-3-PERP
Genes (7): ACHE, EPO, GIGYF1, MOSPD3, PERP, SLC12A9, ZAN

Column: 41598_2024_53310_MOESM5_ESM.pdf-4-ZAN
Genes (6): EPHB4, GNB2, MVB12B, SAP25, UFSP1, ZSCAN21

Column: 41598_2024_53310_MOESM6_ESM.pdf-0-Gene; 41598_2024_53310_MOESM6_ESM.pdf-0-GeneSymbol
Genes (28): CALHM6, CD300A, CD300C, CD300LB, CYTIP, DSE, EBLN2, EPHB4, GIGYF1, GPRC5C, HEBP2, IRF2BPL, KLRC1, KLRC3, LRCH4, MOSPD3, MVB12B, RAPGEF2, SLC12A9, SPPL2A, STAG3, TFR2, TRAPPC14, TRIM4, TRIP6, TSPYL1, UFSP1, VASH1

Column: 41598_2024_53310_MOESM6_ESM.pdf-1-ENSG00000178789; 41598_2024_53310_MOESM6_ESM.pdf-1-CD300LB
Genes (5): BTBD17, CD300A, CD300C, CD300LB, GPRC5C

Column: 41598_2024_53310_MOESM8_ESM.pdf-0-Gene_symbol
Genes (38): ACVR1C, ARFGEF3, B3GALT1, CD300A, CDH13, CECR2, CSMD1, CTNND2, CYTIP, EPHB4, EPO, FAM162B, FGF19, FMN1, GPR142, GPRC5C, GPRC6A, GUCY1A2, KLRC3, KLRC4, KLRC4-KLRK1, KLRD1, KLRK1, KPNA5, LTO1, MARCHF6, MEIS2, NMUR1, NUCLEOLIN, PERP, PSD3, RFX6, ROPN1L, SPPL2A, TMEM132E, WWOX, ZAN, ZNF474
